Paper: PMC11204579
Gene lists read by software from the paper's tables and supplementary files (Rummagene). Names were converted to human gene symbols, whatever the organism studied; row order is not kept.

Column: jpm-14-00639.nxml-Table_1-Gene
Genes (12): CDH13, DMBT1, KDM5C, KRAS, NDRG4, PLXNB1, PTPN1, SMAD4, THBS1, TP53, TTN, ZIC1
